Paper: PMC12160015
Gene lists read by software from the paper's tables and supplementary files (Rummagene). Names were converted to human gene symbols, whatever the organism studied; row order is not kept.

Column: thnov15p6476.nxml-Table_1-Gene
Genes (16): ACTB AIFM1 AKT1 BAD BAX CASP3 CASP6 GAPDH MAPK1 PECAM1 PTK2 RHOA TRPC6 TRPV2 VEGFA YAP1
